Paper: PMC7332357
Source: Rummagene, which extracts columns of genes from supplementary tables. Genes are given as human symbols even where the study used another organism, and not in the table's order.

Column: molce-43-551.nxml--Gene_symbol
Caption: PRUNE; and rs5966709 (chr X), rs4828037 (chr X), and rs932437 (chr X) for SRPX2 (**Table 5**)  Genetic Associations for Parkinson’s Disease at Nurr1 direct target genesPIGXDPYSL3BAALCTSTA3Prune2C9orf16SRPX2
Genes (11): CAMK2N1, BAALC, PFDN5, BBLN, FLRT2, IVNS1ABP, CYFIP2, H2AC25, LTBP3, QKI, DPYSL3
